Paper: PMC9170821 (part 2 of 4)
Gene lists read by software from the paper's tables and supplementary files (Rummagene). Names were converted to human gene symbols, whatever the organism studied; row order is not kept.

Column: JCMM-26-3183-s001.xlsx-Oligo_DAPI_ERG_VaD_vs_NC-Gene
Caption: microglia; Macro, macrophage. All data are mean ± SEM. See also Figures S4 and **S5**  Tab S5  Click here for additional data file
Genes (538): KLF9 MT-CO3 CTTNBP2 MT-ND2 TXNIP PCBP3 ATP11A SOD1 MKRN3 GPHRB LINGO1 TP53TG5 PLEKHG1 AFF3 ENO4 GXYLT2 OTUD7A GNAS CAMK2D MAP1A IKZF2 MCU ELAVL3 ABCA9 MAP2K4 ZDHHC9 YWHAQ HECW2 ST3GAL1 SLC3A2 TECPR2 RAB30 TSC22D2 MAGEC3 SKIC8 FKBP4 RELN PPP2R2A SRCIN1 ADGRL3 UTP23 RUVBL2 NAA16 ZDHHC20 HSP90AA1 PPP2R2B MRPL18 SNAP23 ATP2C1 C17orf67 PPM1K SMAD1 QDPR ADAMTS18 SFMBT2 TRIM26 CADM2 NDRG1 UBQLN1 ABHD17B CCDC81 ZCCHC2 CHORDC1 NHLRC3 IER5 ZNF189 LPAR1 NME9 GRID1 MT-ND4 ABCA6 CKS2 MRPS6 CDKN1B KCNIP4 KIAA1755 SUGT1 DEDD2 INPP4B EDIL3 OSBPL8 MT-ND4L CLDND1 UBE2D3 TBC1D2 KIZ MIB1 CCDC7 GRIA3 TMEM135 ANKRD12 WSB1 SPATA6 HEY2 SRRM2 ZNF708 RANGAP1 HYDIN DOCK5 MEIS1 DNTTIP2 SEMA6A RHOBTB3 B4GALT5 RPL37A COPA DYRK1A PKDCC NUCB1 SLC6A1 TMEM123 DGKE GAB2 NRXN3 ZBTB16 ANKUB1 KCNAB1 KLF6 TARS1 YTHDC1 SLC39A6 EML1 SOX2 NAMPT ABHD3 SORBS1 ELOVL5 SESN3 REPS2 DNAJB2 DYSF IRF2BP2 TMPRSS5 NOP58 MXD1 APTX PWWP2A PAPOLA LCOR CACYBP HTATIP2 PTPN13 APOLD1 MAIP1 DDX3X AHSA1 SOS1 SLC25A48 TECR ST13 USP9X CAST PLOD1 JADE2 EVA1C SH3BGR GYS1 MORF4L2 ATP5F1B ZFYVE16 DYNLL1 IL6ST DNAJB6 ADAM17 PLEKHH2 HNRNPF RAPGEF5 ANP32A PDE5A TET3 ZNF609 RPL13 FXR1 GTF2IRD1 SPATA22 NALCN CALM1 TRAPPC9 ZNF106 STIP1 IRS2 BOK CCT5 H3-3B XPO1 TCEAL9 PLPP4 PCBP1 SERPINH1 ZFAND2A PRMT3 ACTB NT5DC1 MPDZ PGK1 P4HA2 TMEM165 OPA1 ARHGAP5 ZNF483 ADAM19 ASNS ZSWIM6 DCC ATF3 YARS1 SCD5 MOG SLC38A2 TBCD RORA HSPA8 XYLT1 CERS6 CPB2 KLRD1 BAG3 IL17RB CUEDC1 AZI2 CYP39A1 PFKFB3 ACTN2 CALN1 PDE1A PPP2CB FMO5 GKAP1 AZIN1 TTLL7 MEIS2 FKBP5 MOB4 TAOK3 CCNI LUC7L3 C1GALT1 GPBP1 RALY SON CCDC88A HBP1 JMJD6 CDKL1 TENT4B LCORL DEPTOR CPEB4 CCDC59 PGAP1 SLC7A14 DPP10 HERC4 COL18A1 MSMO1 SPEN ZNF281 SCD ITPK1 MBP CWF19L2 KIF19 KANSL1L HSPA4 MTCH1 PALM2AKAP2 CIRBP BCAS2 MAPK10 OSBPL1A PIEZO2 CBR1 MORC4 PMVK PPFIBP2 TCP1 PROX1 ZNF608 SPATS2L MT-CYB PTN TMEFF2 CRYBG3 PLCXD1 HSPD1 PMP2 FAM13C PI16 SEMA4D HSPH1 IQCJ-SCHIP1 PPP6R3 LRP4 SLC4A8 ARHGEF7 ENOSF1 KALRN KIF5B ELAPOR2 TCF25 PLEKHA7 NR4A1 BNIP3L NUFIP2 DNAJB1 MYH11 CTNNA3 DNAJA1 POLR2F ASAP1 CCT3 FRK FOXN2 SETD5 PRMT2 CARNS1 SERF2 TSPYL4 CCT6A PAQR3 NAALADL2 EEPD1 CLU DLL1 OGA SQSTM1 CRYAB PREX1 SLC7A5 ZNF532 PPM1H EIF5 ENOX2 ADCY5 SLC44A1 RASGRF2 GIPC2 MORF4L1 RANBP3 EIF2S2 STAT3 GPIHBP1 ABCA8 UBR2 GULP1 CARS1 SHMT1 PDS5B NDRG2 HSPA1B ZNF24 SNCA ZNF652 HMGB1 TIAM1 CYREN DDX5 PDE4DIP BCLAF1 PLOD3 RNF220 HSP90AB1 HP1BP3 C9orf153 FGFR1 NUDC TPT1 ITPRID2 SARAF HSPA1A SNX3 HIBCH C2orf69 ARFGEF3 DPYSL5 SOX10 SLC26A3 KDM5D LDLR WHRN PPID GSTO2 SLC1A3 LARGE1 DPH6 RBFOX1 CCT4 GLDN HSPB1 HNRNPU YWHAG PIGL NDE1 SGMS1 MT-ATP6 TAF7 PLCG2 FOS RPS15 DNAJC1 ANKRD28 HMGCS1 APLP2 UBE2B LDB3 HNRNPA2B1 AHCTF1 HSPE1 ADAM9 NKRF PRKD1 NKAIN1 TUBA1B OPALIN NLGN4Y TRIO HSPE1-MOB4 DPYD PPP1R16B PDLIM5 PDXK CTNND2 HSPA6 ZNF83 USPL1 BCL6 KDM5A NEK3 DDX6 PPP1R15A PLA2G4C CPEB2 ARRDC3 FAM171B LPGAT1 JDP2 TANC1 SLC5A11 TLE4 PRKCA RRAGD LRP1B EIF1 MAPT CERCAM MKNK2 JUN RNF169 ZKSCAN1 CRYL1 SELENOW SLC22A15 IGF1R UBC CA2 CLK1 RASGEF1B PLPP1 LHFPL2 LANCL1 PHLPP1 LRIG1 CNTNAP4 EDA MT-ND1 FAM124A DNAJA4 SLC13A3 LRRTM3 NKAIN2 PDZD2 BCO2 EIF4G2 MT-ND3 ZDHHC11B COMMD10 UNC5C YPEL2 FTL ANAPC16 DUSP16 PNISR DLC1 NAV2 SMOC1 GLUL AFMID ZNF706 TRA2B ITGB3BP UNC5B G0S2 ADAM10 FBXO32 SLAIN1 PRR5L PDS5A CASP7 ZFAND5 UBL3 MFAP3L FTH1 NUDT9 CREBRF DAPK2 DOCK3 TF ANKAR ITPR2 HSPA4L PTGES3 P4HA1 MFSD6 L3MBTL4 MBOAT2 UTY KCNMB4 CNTN2 SLIT2 CLIP2 YY1 UBB CNDP1 TMTC4 STK39 EFCAB7 SMARCA2 MAT2A MOBP KATNIP APP KCTD8 FBXO11 MT-CO2 SHROOM4 HSPA9 BAALC PLCL1

Column: JCMM-26-3183-s001.xlsx-Neu_DAPI_ERG_VaD_vs_NC-Gene
Caption: microglia; Macro, macrophage. All data are mean ± SEM. See also Figures S4 and **S5**  Tab S5  Click here for additional data file
Genes (1327): GABRA4 SPOCK3 PTPRK AKAP10 ABCB1 RNF213 RAB31 GRIK1 PPP1R9A ZC4H2 CKB EBF4 NTRK3 PPP4R4 NRIP3 SNX22 HSP90AB1 NBEA MT-ND4 ERO1B EFR3B IL17RA SRRM3 PDZD2 RAMP1 ENOX1 PLAT KIF16B YTHDC2 TRHDE SH3PXD2A EFR3A PTPN2 WDFY4 CHDH SOX8 YWHAH PREX2 USP24 RAB3C ADARB2 TMEM178B DLC1 KLHL4 CELF5 AKAP11 ST18 PPP1R21 PTPRO MDH1 SALL3 DKK2 CDH19 CLIP2 LRRK2 POU6F2 NETO1 AFAP1L2 NTM EPHB6 SSBP2 PDE7B PHF21B NFIX PTPRZ1 ARHGAP21 GMCL1 CTTNBP2 NRCAM HSP90AA1 ADGRB1 CTNNAL1 PCDH11X SCN3B MED12L S100B ZFYVE9 CHST3 ICA1 ARID1A TNKS SPP1 ATP2B4 OSBPL8 KCNC2 CYGB RSPO2 CREB5 MXD1 IFI44L PGK1 KANSL1L USP25 GRK3 NCAM2 MSR1 ABLIM1 PALD1 TTBK2 AGMO ZNF385B PREX1 CEP112 CARMIL1 TNS2 CRISPLD2 TULP4 DPYD RAD51B SUSD5 MARCKS PENK FAT4 LGI1 AMOTL1 PTPRM PTGFRN GATAD2B THSD7A PAPOLG MRPL41 MYT1L WDR82 NEDD4 PELI2 ADAMTS17 WSCD1 GPR37L1 G3BP2 ELMO1 CLU RAB3B OTOF CNR1 CCDC85A PRUNE2 SLC44A1 EVI5L OGA PLCB2 IGSF9B ETV1 SYNE2 EYS YWHAZ TRIB2 MACROD2 PRRX1 CSPG4 GPC5 NLGN1 EMID1 PHACTR1 ZNF536 RBM33 KIAA0825 MDN1 GLDN MT-ND3 TF ATP13A3 CNTN4 HIP1R EIF1AX NTN1 HSPA1A MAP2 ST3GAL6 CCDC50 TSC22D4 CNKSR2 CDH12 CELF4 NHSL1 SYBU PPFIBP2 RIMS2 PDHX FBN2 FMN2 RAB10 CST3 PDZRN4 FRMD4A GPSM2 ACACB ABHD6 EYA4 CHRM2 CAND1 CADPS TENM3 LGMN TOX SMARCA2 FYN CALB2 COL11A1 UBASH3B PTCHD4 EXT1 ABL1 ODF2L HUNK KCNJ6 PHYHIPL TOMM20 USP43 NAV1 PTPRN BAZ2B AASS GALNT18 KLHL6 PHACTR3 ATP1B1 RDX OPHN1 NACC2 SERPINI1 WLS KCNQ3 CTBP2 ZHX2 EPB41L3 GRIN2A CUL3 ANKRD36 NKAIN2 TANC2 PCDH9 CYP7B1 CRY1 PHACTR2 CPQ EGFR PTGES3 UST SCMH1 PRNP MGAT5B PARVB KIAA0319 ELFN2 DIP2C LHX6 MAPRE3 ZFP36L2 FOXP1 ANO5 TANC1 PARD3 NCOA2 GRIA2 EEF2K ARL4C PSAT1 MOBP THRB KCNIP3 FARS2 MYO10 PRKCG DNM1 TLE4 ROBO2 RTKN GPRC5B ATP6V0A1 GALNT17 ARHGAP22 PEG10 SORCS1 IGSF21 JUN ENC1 MYRF PTPN4 MAST4 YWHAB BEX1 ASAP1 PRKG2 RNF144B L2HGDH COPA FRMD5 SNAP23 YWHAG SYT1 CD2AP NAP1L1 PGM5 PALM2AKAP2 PLD5 NDRG2 RPS6KA5 DMD PARP8 ADGRG1 SCD5 SEC14L1 RPS6KA2 BCAN RIT2 LIFR GREM2 KMT2A HSPB1 TPST2 SHISA6 TNS3 MMP16 TUBB2A CBFB FRMPD4 TMEM232 TMTC2 P2RX7 TSPYL1 SAMD4A ZDHHC14 TGFBR2 ARHGAP10 SERPINH1 NSF CREB3L1 VIP CHORDC1 MAP4K4 MT-CO2 BCKDHB CCNH EPN2 KCTD12 DTNB XYLT1 CNTNAP3B LRRN1 MTMR3 WFDC1 FRRS1L GPR137C USP11 NAMPT ADGRL2 PLAAT1 PDE1A ALCAM KCNJ10 PLS3 HOOK1 TAFA1 KCNC1 ATG4C KLC1 OXR1 SEMA5A PGM2L1 PIP4K2A WASF2 AGAP1 SCFD2 BRINP3 DPP6 KCNK10 PPP1R12A APBB2 DGKE TCF7L2 CACNA1E ATM SULT4A1 FAM153A PCLO KIF19 MYH14 SGSM1 WDFY2 GFRA1 LRFN5 DAB1 C3orf70 OPCML CD83 GALNT10 DLG2 EEPD1 SOX2 LHFPL2 ATP10B BBS2 CPVL SLC11A1 KIRREL3 TMTC1 MTUS2 SYT16 GRIA4 SPRY4 CACNG4 PNMA2 RNF130 HNRNPDL CSGALNACT1 MKNK1 ANKRD13C DNER AZGP1 SEMA3E FBXL14 RBMS3 INA ATP8A2 C10orf90 LY86 MTSS1 REL TASP1 ARID2 LPP POU3F2 MEGF10 GRIN3A UGCG RGCC SVEP1 WDR17 TRPC4 DNAJB6 CERS6 KIF26B UTY MTCH1 TNFRSF1B EXOC2 DLGAP1 PXK ENSA CDK6 PREPL GNAS ITPK1 SMYD3 NOVA1 SHTN1 ZSWIM6 CDK19 LINGO2 MPPED1 INPP4A ADGRV1 SP100 SGK3 TMEM132D COBL NLGN3 NMNAT2 USP3 SMAD3 JAM2 RXRA COL25A1 ELFN1 SPATA6L ZHX3 PLEKHA1 STK33 PODXL2 OLFM3 B3GAT1 MYT1 CHD9 ZNF423 SULF2 CACNA1A GUCY1B1 FZD3 CREM TRPS1 CHRM3 PURA MT-ND5 SPATS2L ASXL3 LIMCH1 PTCH1 PAK3 IFI44 TSHZ3 LIMK2 PLD1 LMBR1 DNAJB1 MT3 MGLL SEMA5B LAMA4 ERBB3 BAG3 ARHGAP32 CD14 EPC1 TAGLN3 ZFHX3 PLCB4 NEGR1 TBC1D4 NKD1 TNR CYRIA DNMT3A B4GALT5 ZMYND8 DOCK1 GRAMD1C MYRIP CADM1 CHL1 TTC28 BICRAL C11orf58 MLF2 DAAM1 UNC5D NXPH2 INPP5F FNDC3A IQCJ-SCHIP1 CA10 SERPINE2 PTPN13 LMF1 MAP3K8 USP54 PDLIM5 UBXN2B SLC7A14 PACSIN2 ABTB3 NR6A1 UBE2H DOCK5 SGK1 PLCE1 ANGPTL2 SAMD5 PLXNC1 CAMK2N1 GABRG2 BTBD7 EIF1 NTNG1 PLCB1 ATP6V1A FOXO1 ABCC8 BID GALNT11 EIF3L NECTIN3 BCAR1 KCNQ1 USP33 GALNTL6 GLRB ANKUB1 SRRM4 NLGN4Y PPM1B TIAM1 GSG1L ZFP36 MYO16 ENO2 UGT8 TMX4 HERC2 CHD5 GALR1 MAFB NEU4 VSTM2B FARP2 SGCZ AAK1 NDFIP1 MYEF2 PTPRR DCC SLC24A4 TENM2 REPS2 ASAH1 AFF3 AFF2 BAG4 CDH2 CDH7 SEZ6L SNCB PIP5K1B ERBIN PIK3R1 PHLDA1 TCF4 SAT1 TUBA1B METRN COMMD10 NFIB PDGFRA MKLN1 SELENOP CEMIP2 SHC3 CNTN5 SYN2 EML6 TXNIP SMOC1 FANCL ZBTB7C KCNQ5 ROBO1 DBI MSMO1 TSPYL4 SFPQ CREBBP TMEFF2 KCNB2 CCSER1 FKBP5 ITFG1 CNTN3 ERI3 GAD2 PSD2 CERS4 WIPF3 CMAS TFRC ADAM12 ANKS1B SYT14 RNF220 QKI RGS6 KCNH8 RNF144A PPP1R13B CREG2 CADM4 CNP LDLRAD3 CCK SORCS3 CASK CCND3 CACNG3 PAK5 PCSK2 CCDC200 ARHGAP42 IDS GABBR2 ENTREP2 KCNIP4 MME STAT4 AMPH ST6GAL1 HTRA1 RIN2 VSTM2A BMP7 RTN1 MTSS2 DLGAP2 MEGF11 DGKG KIAA1549L ACSS1 SIRT2 MATN2 INO80D ZNRF2 NEK7 TIMP3 MAP3K1 ADCY8 IKZF2 UNC13C DLX1 HSPA12A KCNJ3 EPHA6 C16orf95 NAPEPLD OSBPL1A KHDRBS3 NDST3 MGAT4C RASGRF2 PDE4DIP GALNT14 LRP4 C1QL1 ADCY2 CDH20 KCNH7 SHROOM4 PRKCA RNF150 UBB SSX2IP TMSB4X SETBP1 SIDT1 ANK3 CACNB4 DAPK1 SNAP25 RUNX1T1 SNX10 DCLK1 NCOR2 SAMHD1 ZNF521 SPC25 IGF1R GNA13 SPRED2 PCDH11Y ANO6 TEK CDH8 GABRB2 FAM135B SGCD DOCK10 HYCC2 FAXDC2 PCDH17 LUC7L ZFPM2 ZNF652 TYMP VMP1 FAM217B CHST9 RFTN2 NTRK2 CAP2 CHST8 PLLP DHFR MAF ZBTB16 TPCN2 EPHA4 TNS1 LDLRAD4 SPATA6 ANKRD10 ALK NEK10 VIPR2 SLC35F1 RAB6B SLIT1 MAPKAP1 CDKL5 RFX7 LRRK1 MAP2K4 ARG2 MBP CCND2 GABRA1 LIMD1 B2M PPP1R15A RHOBTB3 MT-ND2 PRKG1 COL4A3 ANKRD36C SLC1A1 CALY TRAF4 ITGB8 DYNC1I1 PKM WWC2 ZNF483 GPR17 TMT1A GABRA2 CRADD PLCG2 FCGR3A TRAK1 PHLPP1 SOX4 BCR ZFHX4 KCNT1 GLUL PMP2 BCL11A FRMD4B MAP7 ERC1 CALM1 PLAGL1 PEBP1 COL19A1 OLIG1 MT-CYB STXBP5 EFNA5 RUBCNL TBL1XR1 CHD7 C8orf34 PIGC ESYT2 CSMD3 DPF3 ADAM9 LHFPL3 SOX10 STK32A GNG12 COL27A1 OMG CERCAM ADIPOR2 ATP13A4 GNA12 DKK3 ERICH3 ETV5 HS6ST2 PDK4 MTCL1 HIPK2 HS6ST3 SNRPN TAFA5 TNK2 FAM184B HS2ST1 LRRTM4 COL4A4 ZCCHC24 CALCRL ITSN1 MAN1A1 STK32B ACER3 MEF2C GNG7 TRPC6 APOD RAPGEF5 AKAP12 ZMAT4 SIAH3 KIAA1755 GDA CDH9 H3-3B PLSCR1 STX12 NEDD4L APCDD1 SST COL20A1 SLC6A15 MPDZ GRAMD1B SIPA1L1 WWP2 EIF4A2 CMYA5 AJAP1 PLCH1 LINGO1 OSBPL6 POLA1 HCK CFL1 COL9A2 PTPRN2 KHDRBS1 SH3D19 SASH1 APPL2 SORBS2 LARP1 HSPH1 SLC8A1 ASCL1 PHLDB1 CHST11 RAB3IP SUCLG2 ITGAV TRIM62 MCC MT-CO3 PLEKHA5 PCSK5 DCX KHDRBS2 OLIG2 CXCL14 ST6GAL2 FBXO34 EPC2 CLVS2 TFDP2 LRRC4C PLP1 ATP1A2 AGBL4 FAM13A RBFOX1 DDR1 HAMP RIMBP2 JUND GABRG1 SARAF RERG BCAS1 PTPN1 OSBPL3 AUTS2 HAPLN2 PHC2 CHST15 WIPF1 CALB1 PFKFB3 SYT17 ABHD2 TMEM178A LARGE1 MYO5B MMD2 CNKSR3 TARBP1 NAP1L3 HIVEP3 ZEB1 NKAIN4 GSN SLAIN1 CACNA1C RELN SERINC5 NSD1 PLPP3 SLC39A11 LHFPL6 SLC44A5 SLC25A12 MT-ATP6 SH3GL3 LY6H CACNB2 KCNT2 SCAI MORF4L2 CYTH3 ARHGAP26 GALNT13 DNAJA4 LRP1 SOX5 CTNNA3 PLSCR4 VCAN RCSD1 RASGEF1B HMGCLL1 FGFR1 PDSS2 CALM3 MAP4K5 HEPACAM RNF11 CMSS1 DSCAML1 EMC10 ST6GALNAC5 HECW2 PPM1L SPECC1 SYNPR CD82 CDC14B NFIA SCAF8 TUSC3 GRIN2B ELAVL2 SORT1 ZNF451 NCKAP5 RCBTB1 SOCS6 GLRA2 CDKL1 TSHZ1 VRK2 FBXL17 H2AC6 HPCAL4 PPM1E ACAP3 FBXO31 GULP1 ZFHX2 APLP2 SDC3 GOLIM4 SCN9A RHBDL3 SUMF1 CPM SMURF1 MT-ND1 DPY19L3 RBMS1 NECTIN1 COL16A1 CRTAC1 SPSB4 GAB1 IL1RAP ABHD3 GPRIN3 PDK3 UBC FRMD3 C1orf21 ASIC1 TMEM144 AEBP2 HSPA4L HS3ST4 ARAP2 CPSF6 ADAMTS6 PDZRN3 PABPC1 RASGEF1C DTNA SEMA4D TXNDC16 HCN1 B4GALT1 FKBP4 MYO5A CDC27 BCHE UCHL1 PAWR NAALADL2 ARHGAP44 GPM6B RIPOR2 AMZ1 ANK1 TJP1 DOCK9 DDAH1 HDAC4 ZFAND5 NKAIN3 PLPP4 KCND2 PARP14 C11orf87 HRH3 FA2H STX8 NRG3 MCUB ZNF365 HSPD1 RANBP17 LAMP2 VSNL1 FRAS1 ARHGEF4 ACTR3 GRIK2 USP9Y ABCA10 RUNDC3B APBA2 INTU ABCA5 NETO2 NCAM1 FLT3 SLC25A13 SGMS1 GARNL3 PLEKHH2 RYR3 MAPRE2 COL9A1 PDE4D CSMD1 ZNF439 FBXL7 TENM1 FBXO7 IGF2BP2 EPB41L4A SLC27A6 KLF15 SPTLC2 SLC4A10 NLGN4X ZBTB20 SMAD2 JPH4 RYR2 MPPED2 SLC25A27 POLR2F RGL1 PID1 TMEM165 GAD1 ELL2 XPO1 ELAVL3 TMCC3 NHS SCRG1 LRRC8B P2RY12 R3HDM2 RSPO3 C1QA SYN1 NOP58 MSI2 KANK1 NUDT3 BEX3 ZNF385D KIF13A GRIA1 DMXL2 MYO1F IGSF3 PDXDC1 MT-CO1 PSD3 TMEM181 KANSL1 SHROOM3 CACNA2D3 MICU3 CNTNAP2 TAC1 LUZP2 KCNIP1 ARPP21 MERTK MDGA2 SESN3 TRA2A SPOCK1 TRPC5 FIGN TMEM132C DSCAM AHI1 ZNF462 FERMT1 EPSTI1 GAP43 INSYN2B PPFIA2 STXBP6 GK SPSB1 NRXN3 PDE4B BCL6 SHISA9 ASIC4 WHRN PLEKHA2 UPF3A SLC16A3 MAMLD1 TRANK1 PDGFC FXR1 TERF2IP GRIP1 SRSF6 MTCL2 VSTM2L SNX1 PSEN1 CACNG5 TCF12 DSEL BEST3 MKRN3 PEAK1 SV2A GLS GPC6 ZMIZ1 ADAMTSL3 FHIT FMNL3 PDE10A PCMTD2 GRAMD2B CACNA1B KIAA1217 CD81 ARX SLC26A4 ATP2C2 CPNE8 LRRFIP2 SPARCL1 ADCYAP1R1 GRM1 GAS6 ZNF827 SYT4 KLF5 HIF3A GRIK4 TMEM156 CTNNB1 MAGI1 EDIL3 SOX13 CENPP NME9 IL4R CAMLG PON2 PCDH8 HIP1 CHKA SCD FSTL5 ELOVL5 SEM1 BICC1 SERINC1 KIAA1958 SYN3 DPYSL3 PCDH15 RYK MAML2 GRIN1 DACH2 HECW1 ATP1B2 KCTD16 BPTF SLC1A2 DISC1 NELL2 PAM SLC9A9 PDE9A PLCL1 FOXN2 ANKRD30BL FOXN3 ARHGAP6 PCSK1N CECR2 KDM4B ARID5B TMEM47 RAPH1 PPP1R2 XKR4 OLR1 BAALC KCNMA1 ATG5 TAC3 CTXND1 SLIT2 ARHGEF6 KAT2B BASP1 ADAMTS19 STMN1 PACRG BLM TYRO3 TTYH1 EPHA7 TSPYL2 ARHGAP31 RHOU PTN COL21A1 CAPS2 HSPA6 STMN2 CSMD2

Column: JCMM-26-3183-s001.xlsx-Macro_DAPI_ERG_VaD_vs_NC-Gene
Caption: microglia; Macro, macrophage. All data are mean ± SEM. See also Figures S4 and **S5**  Tab S5  Click here for additional data file
Genes (327): ERBB4 REL RASSF4 BTK HSPE1 ELOVL5 ABCC1 SOD1 DOCK8 ZNF609 CEMIP2 KIAA1328 RUNX2 SLC39A11 LILRB1 RAP1GDS1 CLU CREM HIF1A EXOC4 MT-CYB CCND3 UBC DEDD2 MT-ND3 PNMA2 SESN3 IFITM3 PER1 B4GALT1 SPTLC2 BCL11A SNX3 SAMD3 GRK5 PFKFB4 SCFD2 ZFYVE28 MT-ND1 DIS3L2 MRPL18 ASCC3 DLGAP1 FRMD4B MVB12B TRA2B RNF144B ANPEP GIPC2 SNX29 BCL2L1 BBS9 SHTN1 BIRC3 CD14 SLFN12L SERF2 ABCC4 DLEU7 KANSL1 AFTPH GLDN FARS2 MXD1 VWDE RANGAP1 SAMSN1 TYMP CMTM6 NEBL RTTN GRIK2 VEGFA C3 TNFAIP3 PIP4K2A IQGAP2 PLP1 PIK3AP1 TTC17 CPE CACYBP RETN ATP6V0B ARHGAP22 ADGRE2 NHSL1 SLC1A2 STK38 ZBTB16 KAT2B LRRTM4 SMYD3 THEMIS SUCLG2 RASSF8 TCP1 TPP1 CGAS MT-ATP6 TTYH3 KLHL25 CD55 SLFN5 THBS1 STX8 HSPB1 H2AC6 HPRT1 GLUL HCK GNA15 DDIT4 UBE2H TRAPPC9 ZNF106 GFAP CHST15 CTNNA2 SKAP1 CFH ST13 HIVEP3 P2RY12 LILRA5 PTGES3 MSR1 ST6GALNAC3 VCAN STYK1 MTCH1 MT-CO3 FGR ELMO1 PRKN CHD9 AHSA1 KYNU NSMCE2 SPI1 MAP4 PGK1 SNAP25 RPS4Y1 MT-CO2 BCAS3 LPCAT2 OXR1 MBNL1 PCED1B ARID5B THEMIS2 TNRC18 ROBO2 BAZ2A CD226 HAMP KCNMA1 PLCL1 PCNX2 TNFRSF1B MERTK ATP2B1 UCHL1 FKBP4 PTGDR MOB4 CAMK1D CDK14 MT-CO1 RNF213 MAP3K8 DSCAM F3 RASAL2 SLC16A3 FKBP5 FGF14 GRAP2 BCL2 FTL HSPD1 HSP90AB1 NABP1 FTH1 DNAJB1 ATP8B4 TIMP1 SLC38A2 C9orf72 NFKBIZ NXF1 ETS2 TSPYL1 HSPH1 GK TRIM38 PKM RESF1 CALM1 PKN2 FAF1 BAG3 MT-ND5 STIP1 LRP1B ENGASE PALD1 PREX1 KCNIP1 ZFP36 LSAMP CYRIA ZEB2 PTPN1 MTHFD1L SFMBT2 CACNA1D GSK3B FAM20A DHFR SLCO2B1 BNC2 ARB2A NALF1 NCKAP5 ERICH1 KDM5D EIF5 CD96 HIP1 PDSS2 RHOQ SYNPR SNX9 LHFPL2 CASP5 NRG3 SDCBP BNIP3L FOSL2 ANKRD44 STK39 SLC44A1 SNAP23 STAB1 PLAUR RASGEF1B CNTN1 RCOR1 BCL6 TSHZ1 MT-ND4L HMGB1 SAT1 APBB1IP METRNL LRBA DNAJA1 MT-ND4 ABCA1 PLIN2 SARAF MXI1 COPA ATP1B3 POU2F2 RABGAP1L LDLRAD4 NKRF HSPA4 LEF1 GLIS3 ABR UTY ADAM9 HSPE1-MOB4 FMNL3 PECAM1 MBOAT7 CHORDC1 KCNIP4 SERPINH1 UBB SYNDIG1 SOX5 NSD1 NRGN LINGO1 ATP13A3 SIPA1L1 NAMPT SLC11A1 SYT1 USP9Y TSPAN5 CTNNA3 ST6GAL1 HSPA6 SP100 TAF7 TMEM144 TSPYL2 ZFAND2A CCT3 IKZF1 GPM6A PGD FYB1 SRGAP3 LILRB2 CASK ATP1B2 MT-ND2 NUDC CKB HS3ST4 UBE2B PNLDC1 OSBPL1A PPP2R2B DNAJB6 DNAJA4 NCAM1 OXNAD1 CERK PATJ

Column: JCMM-26-3183-s001.xlsx-Astro_DAPI_ERG_VaD_vs_NC-Gene
Caption: microglia; Macro, macrophage. All data are mean ± SEM. See also Figures S4 and **S5**  Tab S5  Click here for additional data file
Genes (1298): GALNT3 BACH2 TMEM164 TENM2 MYH9 NAMPT ASAP1 NUP98 CHST11 PLXNC1 FGFR3 COQ8B CAB39L NEK6 ARHGAP42 UBE2B FLNB SLC8A1 WWC1 CHORDC1 APOLD1 PRKX RAB31 SERPINI2 ADCY8 KIAA1958 ADAMTS1 RAB3GAP2 SULF1 GBF1 PCSK5 NRG3 MAFF ADORA2B SLC44A3 INPP5D FOSL2 TNKS2 LRRC37A3 YARS1 SORT1 ZFP36 MAPRE2 MFGE8 N4BP2L2 DNAI7 CRY2 SGK1 CCDC14 PTCH1 RHOB SLC35D4 NCAM1 NOL4 KCNQ1 SYT11 PHYHIPL SSH2 ID2 SGCD C1orf198 RNF43 C3 SLC20A2 AK9 DNAJA1 CPEB4 YBX3 ITPR2 EVL IFI44L CCND2 WDFY2 AHNAK KIF21A LRRC1 CTNNA3 STK3 DNAJA4 TCF7L1 JUN CFAP43 VWA3B PTN KCNN2 PHGDH HPSE2 YAP1 ITGB8 HDAC9 PALLD BMPR1A FGFR1 ADGRG1 WDR49 MYO6 SKI SLC39A14 CIBAR1 LUZP1 OGFOD1 PIK3C2A TF KCNE4 TTLL7 CSGALNACT1 CDC7 TRPM3 APC ATP8A1 EPHA4 LIFR NOP58 P4HA1 RALGDS WWTR1 STAMBPL1 HK2 ARHGEF26 HUNK CDKN1A ABCA1 KIF5C SLC6A9 GALNT13 UTRN FBN1 FAP UCHL1 S100B SBNO2 EDEM3 CERS6 GATAD2A SLC6A11 MCL1 C3orf70 ASPA SRI UBB RRBP1 SLC39A11 SH3GL2 ZNF608 PNKD MED12L SAMD11 SLITRK5 ATP2A2 GALNT16 ACACB MBP GRIK4 RPS4Y1 LGALS3 LHX2 SOCS3 CCL2 ASTN2 PODXL ABCC9 DOCK3 SPRING1 ASXL2 SLC3A2 AFF4 RYBP NFASC FARS2 TMEM132A STX7 MAP2K1 PHC2 RFX7 SEZ6L ZHX3 TSPYL2 SCFD1 TNC NDRG1 EFEMP1 PTPRD CRIM1 ITFG2 SH3RF1 GPM6A MACROD2 SLC9C2 NEO1 LRRIQ1 VCL PPP1R15A TULP3 BCL6 ALDH7A1 MTMR1 RYR3 MT-CO3 HCN1 AQP4 NWD1 ABTB2 NEXMIF NR2F1 CFAP54 DPY19L3 ATP1B2 DAAM2 RGL1 CABLES1 PDZRN3 DIO2 PLXDC2 NAIP KCTD8 VOPP1 TMEM232 SHROOM3 SOX2 SUMF1 ZFAND2A FAM81A NFKB2 IL17RC SLC1A3 CCT4 RUNX1T1 LAMA5 ARHGAP25 DNAH11 RASL12 CDH4 FRMD4B LRRC3B ZFYVE28 CREM SP100 ATP13A4 PPIL6 KSR1 SEMA3D CAP2 CYB5B GSN DRC11 UBAP1 TGFB3 WNT5B ARRDC4 SKAP2 NUCB1 TOP1 NEK11 SNCAIP CCDC190 ITSN1 NCEH1 BRD4 CTTNBP2NL KCNMA1 MOB3B LYN HSPA4 SLC25A25 RHOU ADAMTS9 MSRA MAT2A MPZL1 NTRK3 SHTN1 YY1AP1 LMNA CPNE8 GALNT18 FREM1 ITPKB ELOVL5 GNAO1 LINGO1 GPC1 MAST4 GXYLT2 ANTXR1 CPE C1S USP54 DYNC2I1 RBMS3 CAPZA1 FTO LPCAT3 STX12 SERPINE2 SYNPO2 GFAP EFR3A KSR2 RUBCNL KCND3 COL23A1 ARHGAP12 SMURF2 GALNT9 MSN CHSY1 UBASH3B POLR3A RHPN2 SGK3 DSCAM GAS6 GABRA2 TMPRSS3 NT5DC3 ICAM1 COLEC12 CHN1 MT-ND4 ROR1 ARMC3 TEX14 KCNIP1 PML PPM1K JHY SMAD3 NFIL3 MAP7 MT-ND1 MSMO1 DDX3Y BLNK CCNL1 PGAM2 TMEM132E LAMA4 CPAMD8 LONP2 MGAT5 TSPAN7 ENO4 CXCL14 CDHR3 ZNF703 OLFM1 SNORC GINS3 EYA2 LRP1 PLOD2 EFHC1 ARL8B ST3GAL6 CADM1 MERTK CP PNPLA8 DICER1 CDC14B AHCYL1 ADAM23 PRNP SPAG1 SNAP23 NAA11 STXBP6 ADRA1B ALK TMEM38B B3GALT5 MRPL18 SERPINH1 SLC16A9 CADM4 NPC1 SPRED2 INSIG1 ACTN1 HSD17B12 ITGA6 ITGAV TPCN1 TMEM108 ZDHHC14 RGS16 KCNJ3 CLIC4 KIAA0586 LRIG1 NALF1 FAM13A MAPKAPK2 RNF122 PIK3IP1 HSPB8 TUBA1B SCML1 ZFP36L1 CDK13 AQP1 INPP4A INTS10 RPS6KL1 CYBC1 DDIT4 FOXJ3 SIK3 ENGASE LPCAT2 RYR1 MSR1 PAPPA SERPING1 RFTN2 CC2D2A LPAR4 AKAP12 GPR155 HOPX LIMS1 NTM RHOT1 KREMEN1 NME7 HGF PDK4 CD38 ELOVL2 OSBPL6 CCDC146 SYNPR COBLL1 CNN3 LGR4 NPL USP9Y ATF3 PRKAG2 IRAK2 CPD ADGRB1 SNX7 RPS6KA2 PLCL1 PTPN9 STOX1 PHF21B PROS1 ARHGAP22 PRKAR2B FNDC3B NFIX ATG4C STIP1 TRMT9B NEBL MAP3K14 C19orf18 THSD4 TIAM1 GPC6 CTBP2 TGFBR2 BMPER ST8SIA1 TFRC LAMA2 ARHGEF3 TARS1 MAGI3 LGMN GAPDH SIPA1L1 PMP2 CCDC85A MTERF4 GLDN GRM3 PDE4DIP MAP1B TMED10 ANGPT1 HSPA5 PTPRZ1 HDAC7 UBE4B FER RNF182 H2AC6 TSPAN6 LRP1B MYRIP STK24 PI16 CALCRL ZNF273 ABHD3 DNAJB6 TEX2 NLGN4Y B4GALNT4 GNA14 SH3KBP1 CCDC3 TSHZ2 KIF13A CHRDL1 HRH1 CERCAM SNTA1 MT-ND2 NRXN1 GPR161 SLC4A4 WIF1 PPM1L HSPA4L TBCK AARS1 PTCHD1 GPCPD1 ST3GAL1 PICALM ATXN7L1 SREBF1 GNAL LCNL1 TNRC6A CRY1 ITGB1 ANO5 CARM1 ARL15 ARHGEF6 LIMCH1 GNAQ ANTXR2 LDHB HSPA1L TRAF3 KDM4C MYO5C SLCO1C1 NKIRAS2 SMYD3 TMEM132C MT-ND3 RNF13 TCF7L2 FLOT2 LONRF1 CCDC30 GLI2 EMP1 TMTC2 CLSTN1 NBDY TTN DENND2B AVL9 PCLO MGAT4C ZIC1 MAPK1IP1L SLC38A3 BRWD1 SMOC1 LAP3 HSPA6 RAB6A APPL2 SLC44A1 SLC38A2 RGS20 VASN ELMOD1 OGFRL1 KCTD13 KCND2 KAT2B HELZ ZC3H12C ABI3BP TMBIM6 TNR TMEM248 SEL1L3 UBE2H ZCCHC24 MYLK GLO1 TRANK1 SHOC2 OPCML DPYSL5 ASPNAT EXPH5 FAT1 DCLK1 CKB RYK USP9X KDM5D HEPACAM STARD3 SMIM29 TEAD3 FAM171A1 BAIAP3 TBC1D10A RB1 GALNT11 GRIA2 MAPK8IP1 FUT9 RIGI USH1C RDX MFAP3L SYNE1 DST GOSR1 TESC FBXL2 AKAP13 GNG7 PRDM16 COL4A6 APOL6 MMP16 TTC19 PLA2G4C HELB RFX3 RAP1B RORB CACNB2 ROBO1 ARL17B GLUL PLCE1 ZNF318 KANSL1 LRRC4C SRGAP3 FBXO2 UGP2 CCND3 ZEB1 CACNA2D3 PTGES3 XAF1 COL27A1 FGFRL1 CFAP69 TCP1 CDK19 WNK2 IL6R RELL1 BNC2 RAB5A ELL2 ANO6 MYBPC1 PNISR VWA3A ASAP3 PROM1 NEDD9 PACRG DTNA PLEKHA2 DYNC1I1 SAMD4A SPTAN1 MRC2 PPP2R1B PCNX2 PRKCA ETV6 EMID1 SH3BGRL FSTL4 BACE2 ARHGEF11 ID3 NFAT5 PFKFB2 DLG2 CTDSPL UNC5C PDE4D GUCY1A1 DDX5 ROCK1 B3GAT2 CASP7 ITPKC LDLRAD3 HSPH1 PGCKA1 LMNTD1 FOXO1 HS3ST4 APLNR LSM6 CFAP47 CGNL1 SPATA6 ARID5A HYDIN ZNF442 C11orf96 PCMTD1 MAP4K4 SCG3 SNCA TEX9 QKI ME1 HSPA8 DRC1 RELB ADRA1A PSMG4 PHLDB1 GNS COL4A5 EIF3E FRMD6 CLTCL1 STAU1 BMPR2 DOCK6 TMEM38A TCAF2 IL17RB CHST9 ECM2 B3GAT3 LITAF ARRB1 PAN3 NBPF19 LDLR SLC35F1 RBMS1 GALNT8 OAF DNAJB1 RASGEF1B MT-ATP6 PSD2 SLC8A3 COL21A1 TTC21A TMBIM1 PHACTR1 CACYBP PRR16 SLC38A1 MIDN BPTF ARHGEF4 DPYSL3 ZNF227 OSBPL11 MTSS2 FRMD5 XYLT1 ANKIB1 RERG INSYN2B TRIM47 ADCY2 DENND4A SLC14A1 NBPF26 FKBP5 TAFA1 NTRK2 TNS2 MT-CYB DNM3 EDEM1 CPVL NUMB EPAS1 CDH20 HSD17B7 PKN2 WBP2 GALNT15 RNF19A ST18 UST MOXD1 HMGCS1 PGM5 CNKSR2 SLC6A1 ANKFN1 OPHN1 SDS ARHGAP29 MACF1 IKZF1 EPB41L2 GADD45A CNTN3 ZBTB16 PLEKHA5 RFX2 EDIL3 OXR1 PCGF5 MYEF2 SIPA1L2 CACHD1 SLCO1A2 TIMP3 AUTS2 PREX2 TRIM9 DNAH6 GPR75-ASB3 SLC22A15 CYFIP2 CHI3L1 TIPARP SLC22A23 DGKZ NLGN4X AR SLC13A5 MIDEAS TRIM26 APBA2 DOCK7 STK40 WDFY4 ARHGAP6 AKAP6 EVA1C JAKMIP1 CFAP70 CTNNA2 KIAA0232 TBXAS1 MAML3 ATP1A2 NUDC RAB11FIP2 HS6ST3 PDE3A XPOT RNF213 PTPA CNTNAP3B MFHAS1 AGBL4 MINK1 ITGB5 PKNOX2 PHYHD1 GLG1 GRIA3 MAGT1 PDE4B SKIC8 AKAP7 MED27 TAP1 HIF3A SLC24A2 PBX1 PHACTR3 DIP2C CFAP210 MAP3K6 ADAMTS17 RIC8B RLIM MGLL PLP1 GYG2 TRIO SAMHD1 CASK STUM CTNNB1 GABRA4 ATP6V0A1 FAM13C MKNK2 CD109 MED15 SARAF PLSCR1 SEMA4B ARMC2 PDZRN4 MAN1C1 MAN1A1 ATP11A ST6GAL1 RGR SORBS2 ZNF609 EXT1 DEPTOR CCDC88C RALGAPA2 PTPRK PARD3B L3MBTL4 ABHD2 SREBF2 OSMR DAPK1 FRY PPP1R1C ABR PTAR1 B4GALT5 PSD3 AASS YTHDF1 SDC2 LAMA1 ITM2C VRK2 FOXN3 GADD45B RAB30 PIR TOB2 ADAMTSL3 SMAD9 ARMH1 SPP1 DLC1 SCARA3 BAALC CACNA1C CCDC175 NPAS3 GALNT10 FABP5 CEP170 STAT3 MVB12B SPRED3 LSAMP GNA12 NAV3 TET1 POR CAMSAP2 ADCY1 SYBU OGA GCH1 FOXP1 GPC5 TP53BP2 DPP10 ANKUB1 PARVB ITSN2 SPON1 PPFIA2 LDLRAD4 IER5 NUDT3 ZBTB38 RNF130 TANC1 SYNDIG1 ATXN1 SESN1 BAG3 IGFBP5 PRPSAP1 PLCB4 TECR LRIF1 RARB KIT RGMA IL17D FKBP4 HPS5 ALG14 FDPS TMCC3 ABCA3 ACSL3 ELN CAMK2G PALD1 RGS9 BCKDHB COG5 NOCT POU3F2 CNTNAP3 CFAP44 ACVR1B ARHGAP21 MAGI1 TPM4 KAZN KCTD1 GYG1 DSCAML1 PIGA PTPRG MARK3 HS2ST1 MRTFA VWA1 PRICKLE2 SNTB1 KDM3A LGI1 AEBP1 CLU EPS8 RASGEF1A IL3RA RANBP9 F3 C8orf34 CTTNBP2 HS3ST3B1 TPST1 SPARC DPP6 HAMP PNPLA7 CDH10 FASN ARFGAP3 ZNF516 ARID5B EPS15L1 RHPN1 TTLL9 ATOH8 GPBP1 SH3YL1 TRIM2 XKR6 EPS8L2 SAMD4B SLC1A2 HSP90AA1 HSP90AB1 ABCD4 SCYL2 PCED1B BOC CNTN1 PRAG1 WDR11 TMEM144 HLA-E UBAC2 UTY RTN4 CEP126 NUMBL ARHGEF12 TBC1D15 RAP1GAP RND1 ARSG FBXL14 EGR1 AMD1 IKZF2 MT-CO1 SORCS3 ZNF441 ADNP2 SOAT1 SYTL4 SLC7A10 FERMT2 CADM3 GPR37L1 ALPK1 MOB1B DNAI4 ETV1 ZNF678 ARHGAP10 HIVEP1 SH3GLB1 IFT43 SOX5 PREPL TRAF3IP2 MFSD11 MGST1 CA13 CPM RCSD1 DUSP16 SNED1 SRPX2 SPRED1 CABCOCO1 ATP9A ZNF44 RAB34 BARD1 SMAD2 APP DLEU7 EFNA1 PLEKHM2 CEMIP2 RTN1 ITGA2 MAPK11 ZNF274 FAM3C EOGT AOAH CARMIL1 ARHGAP31 PARVA CYP4F3 ABCC4 LCAT KLF7 CSRP1 ARNT2 RCAN2 SIK2 CMIP SDCCAG8 KCNN3 FGF2 TRPM4 UGCG RETREG1 FZD4 PLCD1 FAM20C BRINP2 CFAP96 LMO2 CREB5 TNFRSF1B FAM227A MAP4K5 SMTN CLIP1 PSMA1 GLUD1 MAPK10 CDH11 WTAP ZNRF3 GRIN2C CTNND2 NALCN NTNG1 HIVEP2 NRP1 TTYH3 SLC1A4 DOCK4 ROBO2 BMPR1B DOCK10 JAZF1 TGFB2 LY86 DAP3 ST6GALNAC3 DIAPH3 VAV3 RBFOX2 ASAP2 SLC43A2 ESRRG MBNL2 DPYD NIBAN1 COL9A2 PLCXD3 FGFR2 GRAMD2B C1R INPP5F ARAP2 AP1S2 BRINP3 LRRC9 ENTPD1 ABCA8 AFAP1 SNX29 HSPD1 SLC25A18 TCP11L2 FRMPD2 SRPX PIP4K2A ASRGL1 TMEM156 STK32A CD82 PITPNC1 C5orf63 SORCS2 MICAL3 IQCK DDAH1 ZDHHC15 SAT1 SLC11A1 RNF144B TUBB2A IQGAP2 CCDC170 ATM ANKDD1A STXBP5L HLA-A NUDT5 SPPL2A PPP1R12B RANGAP1 HSPA9 DAB2IP SEMA3A ELMO1 GFRA1 MAP3K13 ATP2C1 LMOD1 SLCO3A1 POLR2A CRACD MCC TAPT1 NRP2 SIDT1 SLC35H1 FEM1C NRCAM KIF1B ANKRD28 MAPT TENT4B SORL1 VCAN KITLG F5 PID1 OLFM2 USP6NL PTPN20 DMD WARS1 SELENOW SHISA5 TUBB2B LRP6 CYP4F12 SLC24A4 MCU STARD13 GPM6B ERBB4 MAGI2 ALDH1L1 HSF1 IL1R1 SH3BGR LARP4 SAMD12 PARD3 ADGRL3 PLEKHA6 ACVR1 ASXL3 KIF6 LMO3 ETNPPL SMIM20

Column: JCMM-26-3183-s001.xlsx-Endo_DAPI_ERG_VaD_vs_NC-Gene
Caption: microglia; Macro, macrophage. All data are mean ± SEM. See also Figures S4 and **S5**  Tab S5  Click here for additional data file
Genes (815): HIVEP2 SASH1 ATXN10 WWC3 SDCCAG8 UBC NDUFV2 STIP1 SHCBP1L RGS1 SYK FKBP5 ZBTB16 KCNIP1 SORL1 SESN3 UBB SERPINH1 IKZF1 PRNP KHDRBS3 RSRC1 ATP11A GRAMD1B SYNDIG1 ANKUB1 PITPNC1 TMEM117 KDM2A ATP9B HMGB1 SUCLG2 FAM168A DNAJC15 FGD4 CPVL CARHSP1 CDK19 SHROOM1 ANO6 ADGRG6 ADGRF3 CFAP161 ABCB1 TSHZ2 MCC FOXF1 PHACTR1 FYB1 C1QB RAB31 BPTF SAMD4A HSPH1 ATRN NFIL3 ARID1A PKIG ST13 HSPA1B PAWR ST6GAL1 CALD1 CPQ USP24 HIPK1 KITLG HNRNPF SNX29 KLF7 DNAAF9 SMAD3 LSMEM1 TSHZ1 ZNF710 TLR2 SLC2A5 ASPH EPB41L2 SVIL PPP1R3B WDR7 FKBP4 CHKA CACNA1D DST GAB2 MOBP PPFIBP1 RUNX1 NAIP UBE2D3 IFI44L ANXA5 ARHGAP22 LY86 FMN1 CRY1 SOD1 CCN2 P2RY12 LAMA4 RCSD1 PDE4D OXR1 JUN ZC3HAV1 SH3RF3 PLSCR1 MYO5A CCDC93 PAPOLA SCAMP1 ADGRF5 TCF4 RUVBL2 TBK1 RGCC PIAS1 CLK1 RTN1 MTMR3 LPAR6 FAM135A ROCK1 SMAD6 PCNX2 PPP3CA PHLPP1 HSPA9 SP100 MYH9 UTY PARVB ITPR2 RPS6KA3 CDKN1A TEAD1 EDIL3 DNAJA4 IPCEF1 ZFPM2 NAV2 HAVCR2 ANAPC16 NAV3 PLXNA2 CTNNAL1 R3HDM2 SNTG2 MAST4 DTNA CAMK2D IL3RA SNAP23 PTK2 PRKN BRWD1 ITM2B ABHD12 STX12 MCU TUT4 ACSL1 CACYBP HSPG2 C17orf67 ATP13A3 SENP6 CYFIP1 TMEM140 TET2 THBD SDCBP GPATCH8 PADI2 SORT1 PLCB1 RNF38 TLN2 HDAC9 FLNB EVA1C SBNO2 DNMT3A FARS2 SLBP PLAUR NR4A1 TIAM1 CASP5 HERC4 NOVA2 SLA SLC38A2 PRKAG2 CLIC2 SKAP2 USP32 IQCJ-SCHIP1 TRAF6 KIAA1549 ALPL ENTPD1 GCNA ITGA2 AKAP12 TM4SF1 IER5 GRB2 FXR1 RBAK-RBAKDN LGI2 SIX4 AUTS2 ADNP2 PLXDC2 PTGES3 ACER2 FRMD4B CLEC2B ADAMTS9 KIRREL3 SPATA6 WASF2 GLDN RALGAPA1 INPP5D LHFPL6 CD74 PIP4K2A ZFAND2A TCP1 PTPA CTNNA3 PAM SPRED3 WARS1 GALNT2 EIF1 GJA1 AMOTL2 CCT3 WIPF1 PRKD1 MAPK1IP1L PTPRC DUSP3 TF UBE2B DDX5 CASP1 CD53 TANC2 HSPA4L ADGRL4 TBC1D22A SMAD9 GPHRB TNFRSF10A LPAR1 CASP10 FRMD5 ZNF609 MAFK SRGN FUT8 PPP2CB WDFY4 IGF1R LPCAT2 ZDHHC14 GULP1 USPL1 AHSA1 CHD7 RBM26 ZBTB21 ST7 C1orf54 EIF5 GAB1 C3 CTSB PCM1 PAN3 RIMS2 ACYP2 ANKRD44 PTPN1 TAMALIN UBE2E1 LRRK1 CXCL1 SRGAP3 CSF3R ALPK1 SLC38A6 CHORDC1 PREX1 CDH2 RAPGEF4 RNF13 MIDN SEMA4D RREB1 GNG7 GRK3 ST18 SLC25A13 RNF169 FGFR1 DOCK5 NUFIP2 LHFPL2 JMJD6 ZFHX3 RNF130 ITGB1 XRN2 DLEU7 MRPL18 KCNK13 RBPMS ANKRD37 GRB10 GPHRA COPA PPP6R2 MCTP1 RBMS1 SQSTM1 NOP58 HLA-DRA AOAH PRKACB CCT4 PBRM1 SHTN1 MRTFB BACE2 LINGO1 ARID5B NMT2 TENM4 LDLRAD4 SLC7A11 LRRK2 ABR TRAF3 KANSL1 LAPTM5 C2CD5 CCN1 NPL HSPA1A XYLT1 FOSL2 CIITA SSH2 RAP1A SSH1 SHC2 COMMD10 PHF10 NES PLA1A NEK10 FRMD4A IL1RAPL1 NAMPT CDC42SE2 SPRED1 SGK1 HSP90AB1 B4GALT5 YWHAG CEMIP2 MLKL PALD1 MVB12B DOCK8 ZNF761 FZD4 MBP ANKRD10 CCT5 JAZF1 PTPRM EDN1 ACSL4 ABI1 PSEN1 TNRC6B PTGS2 EPAS1 NXN SLC24A2 HRH1 GSN IFNGR2 FANCL AHCTF1 ETS1 NUDT4 MFHAS1 PLP1 SMURF1 ZCCHC2 SPP1 MBOAT7 RAPGEF1 RIN3 CNKSR3 GOLM1 HSPE1-MOB4 AZIN1 MSI2 SOCS3 ZNF800 ANK2 NAALADL2 CLU ERG ATG4C LRIG1 ARAP2 FMNL3 PLEKHA1 ARRDC3 PKP4 RHBDF2 CBL JDP2 TRIM26 NAA16 RNF145 YES1 MTCH1 PDE10A KTN1 PTPRG SLC8A1 LARP1B TMCC3 ASAP1 BCL2 MRPS6 OLR1 LRMDA ADAM28 SUMF1 RAP1GDS1 PEX5L RBKS DOCK9 TRAPPC9 LDLRAD3 GPBP1 SLC1A3 PLCG2 TNFRSF10D CSF1R MITF CASP4 ST8SIA6 MGAT4A HSPD1 PPP1R15A CCDC50 PREX2 MERTK HIBCH IFRD1 ITGAX SLC44A1 POU2F2 ATP8B4 CCNL1 AKAP10 FNBP1 SPTLC2 SEMA6B PLCL1 KCNMA1 NCAM1 PLD1 CCDC59 NPAS3 RPL37A TGFBR1 ZEB2 CSNK1A1 LRRC8B KCNQ3 COL4A2 ELOC FAF1 PDZRN3 TRIO ARHGAP5 TUBA1B CDC42BPA PITPNB LCA5 COBLL1 GRK5 CEBPD ST8SIA4 MYO1F SOD2 CNST DCLK1 TBC1D12 HSPE1 PDE3B LDLR FAM117B GBE1 TSPAN5 HDAC7 TRAM2 IGSF21 RYBP IPPK GARRE1 TCEAL9 CD86 NRP1 DPYD TTC17 MIB1 PGM5 MAP3K13 KCNQ1 PIK3R5 OPA3 ABHD3 TNRC18 CTTN BMP2K SRGAP2C CX3CR1 BHLHE41 TFEC VRK2 ST3GAL1 HNRNPU SH3BGRL CERS6 SAMHD1 HNRNPA3 CHSY3 TCAF2 PRUNE2 HIVEP3 P4HA2 STRBP CASP7 RASGEF1B SLCO2B1 CD93 BIRC3 TPT1 RASGRF2 TMEM156 ITCH TET3 SLC39A11 PPID NUCB1 P2RX7 ANOS1 ARHGAP21 MORF4L2 PNLDC1 PIK3AP1 JAK2 MYCT1 PLSCR2 RANGAP1 CPED1 SORBS1 APP HSPA4 TNS3 EXT1 DIP2B SLC9A9 LIMCH1 BAG3 RASGEF1C ARHGAP12 GBP2 PPP1R21 HSPB1 CSF2RA ITPR3 PKN2 CPM ITGA5 DOCK2 SERPINE1 SPATS2L DPYSL2 DNAJA1 BCL10 SYT17 VPS8 UBE2D2 VAV1 WWOX NCKAP5 ARHGEF6 HSPA8 CTTNBP2 APBB1IP RGS12 SUGT1 ID3 NUDC PGK1 SESTD1 HSP90AA1 GPD2 TTLL7 ARHGEF28 MAF MPZL3 MAML3 HOMER2 CHST11 MSN NCAM2 ATP8A1 TANC1 SLC20A2 TRIM56 GLS BLNK MCL1 FAM149A SOCS6 TRPM2 CHRNA5 GAS7 CP USP53 ERO1A TMEM87B ALCAM HSPA6 MOB4 TMEM144 CELF2 CYRIB DSCAM NDRG1 ELOVL5 CHD9 ITPRID2 ENSA TMCC1 PHLDB2 TAB2 PKD2 ZEB1 ELMO1 RND3 SGPP2 NCKAP1L TEK SPECC1 HIPK2 PFKFB3 NAA50 LAMA5 CHIC2 P4HA1 MAFF NEBL PLEKHG1 TMSB10 RNF213 MANBA DOCK3 CEACAM19 ANKRD33B EPS15 PHC2 MYO9B ZFP36L2 KCTD8 TBC1D14 SOX5 RASA2 TBXAS1 INPP5A ARHGAP15 KLF6 TENT4A PODXL SLC39A8 TPST2 SPOCK1 ZNF83 FAM13B GAREM1 PDE4B RABGAP1L ADGRL2 PCDH9 HNRNPA2B1 FOXP2 RUNX2 TCF7L2 FSTL1 TSPYL2 RAB10 SGK3 APPL2 OTUD7A RAD51B MPDZ NKRF STX8 AFF1 RTTN SNX3 PLCL2 LONP2 RIN2 PAG1 RYR1 ABLIM1 EVI5 G3BP1 RNF111 DEDD2 MAP7 RBM47 DOCK11 RGS10 SRP14 GIPC2 GALNT10 LY96 PTPRD TAOK3 RGS16 HSD17B12 NCK2 CADPS2 LYN PPP2R2B MSX1 CWF19L2 HIVEP1 ITPR1 PDZD2 DNAJB1 SAMSN1 TBC1D2 SELENOW LARP4 SMAD1 TM4SF18 CGAS CDYL2 CMIP SH3KBP1 UBAC2 CCND3 ANKRD36C IL32 CRIM1 RNF220 ADGRB3 TNRC6A CALCRL WASHC4 GPM6B TUBB6 CPNE8 H2AC6 DOCK10 HS3ST4 ARHGAP25 OPA1 STAT3 SYNE2 PLOD2 L3MBTL4 ZDHHC18 ANXA1 ARMH3 IFNAR1 ATM PLS3 PITPNM2 ACVR1B DNAJB6 TRIM2 WDFY2 PTPRJ ZNF652 GLIS3 PLSCR4 GNAS AGFG1 ARHGAP24 KAT2B SMAP2 STARD4 TRAK2
